Paper: PMC5993797
Source: Rummagene, which extracts columns of genes from supplementary tables. Genes are given as human symbols even where the study used another organism, and not in the table's order.

Column: 41598_2018_27136_MOESM1_ESM.xlsx-FUS_interactome-Unnamed_1
Caption: 156, 68, 132 and 91 interactors for FUS, EWSR1, TAF15 and MATR3, respectively (Table **S1**)  Supplemental Table S1
Genes (156): ACIN1 ADAR AKAP8 AQR ARID2 BCLAF1 CAPRIN1 CCAR1 CCAR2 CCNT1 CDC5L CDC73 CDK9 CHERP CTR9 DDX17 DDX20 DDX21 DDX23 DDX3X DDX42 DDX5 DHX15 DHX9 EBNA1BP2 EFTUD2 EIF4A3 ELAVL1 EXOSC10 FAM120A FUS GEMIN4 GEMIN5 GEMIN6 GNL3 GPATCH8 H1-2 HEXIM1 HNRNPA0 HNRNPA1 HNRNPA2B1 HNRNPA3 HNRNPAB HNRNPC HNRNPCL1 HNRNPD HNRNPDL HNRNPF HNRNPH1 HNRNPH3 HNRNPK HNRNPL HNRNPM HNRNPR HNRNPU HNRNPUL1 HNRNPUL2 HP1BP3 HSPA1A HSPA8 HSPB1 IGF2BP3 ILF2 ILF3 INTS12 INTS4 INTS6 KHDRBS1 KPNA2 KYAT3 LARP1 LARP7 MATR3 MEPCE MOV10 MTREX NCBP1 NUMA1 PABPC1 PABPC4 PABPN1 PAF1 PBRM1 PHF10 PLRG1 PNN POLR2A POLR2B PPFIA1 PPP1CC PPP1R10 PRMT5 PRPF19 PRPF6 PRRC2A PURB RALY RBM10 RBM14 RBM17 RBM25 RBM39 RBM7 RBMX RRP9 RTCB SAFB SAFB2 SF3A1 SF3A3 SF3B1 SF3B2 SLTM SMARCA4 SMARCC2 SMN1 SMU1 SNRNP200 SNRNP70 SNRPA SNRPB SNRPC SNRPD1 SNRPD2 SRRT SRSF1 SRSF3 SRSF5 SRSF6 SRSF7 SRSF9 STRAP STRBP SYNCRIP TAF15 THOC1 THOC2 THOC5 THRAP3 TOE1 TOX TOX4 TRA2A TRA2B TRIM28 U2SURP WDR82 XAB2 XRN2 YBX1 YBX3 ZC3H18 ZC3HAV1 ZCCHC8 ZFR ZNF326

Column: 41598_2018_27136_MOESM1_ESM.xlsx-EWSR1_interactome-Unnamed_1
Caption: 156, 68, 132 and 91 interactors for FUS, EWSR1, TAF15 and MATR3, respectively (Table **S1**)  Supplemental Table S1
Genes (67): AKAP8 CAD CCAR2 CD2BP2 CLINT1 CUL2 DDX17 DDX20 DDX23 DDX3X DDX5 DHX9 EWSR1 FUS GEMIN4 GOT2 HNRNPA1 HNRNPA2B1 HNRNPA3 HNRNPF HNRNPH1 HNRNPK HNRNPL HNRNPM HNRNPR HNRNPUL1 HSPA1A HSPA8 ILF2 ILF3 KHDRBS1 MATR3 NUMA1 PCMTD1 POTEF PRMT5 PRPF6 RBM45 RBMX SAFB2 SF3B1 SF3B2 SF3B3 SMN1 SNRNP200 SNRNP70 SNRPA SNRPB SNRPB2 SNRPC SNRPD2 SNRPD3 SRSF1 SRSF3 SRSF4 SRSF7 TAF15 TARDBP THRAP3 TIA1 TOE1 TTC7A VCP ZCCHC8 ZFR ZNF326 ZNF638

Column: 41598_2018_27136_MOESM1_ESM.xlsx-TAF15_interactome-Unnamed_1
Caption: 156, 68, 132 and 91 interactors for FUS, EWSR1, TAF15 and MATR3, respectively (Table **S1**)  Supplemental Table S1
Genes (132): ACIN1 AQR ARG1 AZGP1 BCLAF1 BLMH CALML5 CASP14 CAT CCAR1 CCAR2 CCNT1 CDC5L CDK9 CHERP CSN1S1 DDX17 DDX23 DDX3X DDX42 DDX46 DDX5 DHX15 DHX9 EFTUD2 ELAVL1 ENO1 FAM120A FUS GEMIN5 GSDMA GTF2I HNRNPA1 HNRNPA2B1 HNRNPA3 HNRNPAB HNRNPC HNRNPCL1 HNRNPH1 HNRNPK HNRNPL HNRNPM HNRNPR HNRNPU HNRNPUL1 HSPA1A HSPA5 HSPA8 HSPB1 HTATSF1 IK ILF2 ILF3 LARP1 LARP7 MATR3 MFAP1 MOV10 MTREX NCBP1 NONO NUMA1 PABPC1 PABPC4 PAXBP1 PCMT1 PHB2 PNN POTEF PRDX2 PRP4K PRPF19 PRPF6 RBM10 RBM17 RBM25 RBM39 RSRC1 RUVBL1 SAFB SAFB2 SAP18 SCAF11 SF3A1 SF3A3 SF3B1 SF3B2 SF3B3 SFPQ SLC25A5 SLTM SMU1 SNRNP200 SNRNP40 SNRNP70 SNRPA SNRPA1 SNRPB SNRPB2 SNRPC SNRPD1 SNRPD2 SNRPD3 SNRPE SNRPF SRRT SRSF1 SRSF6 SRSF7 SYNCRIP TAF15 TEX2 TFIP11 TGM1 TGM3 THOC1 THOC2 THOC3 THOC5 THOC6 THRAP3 TOE1 TRA2B TRIM28 U2AF2 U2SURP XAB2 ZC3H18 ZCCHC8 ZG16B ZNF326 ZNF609

Column: 41598_2018_27136_MOESM1_ESM.xlsx-MATR3_interactome-Unnamed_1
Caption: 156, 68, 132 and 91 interactors for FUS, EWSR1, TAF15 and MATR3, respectively (Table **S1**)  Supplemental Table S1
Genes (91): ADAR AKAP8 AKAP8L CAD CCAR2 CDK1 CDKN2AIP COPA COPB2 CTNND1 CTTN CUL1 CUL2 DDB1 DDX17 DDX3X DDX5 DHX9 EFTUD2 ELAVL1 EXOSC10 FAM120A FUBP3 FUS GTF2I GTF3C1 HNRNPA0 HNRNPA1 HNRNPA2B1 HNRNPA3 HNRNPC HNRNPD HNRNPF HNRNPH1 HNRNPH3 HNRNPK HNRNPL HNRNPM HNRNPR HNRNPU HNRNPUL1 HNRNPUL2 HSPA1A HSPA8 HSPB1 IGF2BP3 ILF2 ILF3 KHDRBS1 LARP1 MATR3 MOV10 MSH6 MTREX NCOA5 NCOR1 NONO NUMA1 PABPC1 PABPC4 PCMT1 PCMTD1 POLD1 PTBP1 PTBP3 RAD50 RALY RBM14 RBM7 RIF1 RO60 RUVBL1 RUVBL2 SFPQ SMC2 SMC4 SNRNP200 SUGP2 SYNCRIP TARDBP TASOR TMPO TRIM28 USP9X USP9Y VCP ZCCHC8 ZFR ZMYM4 ZNF326 ZNF638

Column: 41598_2018_27136_MOESM2_ESM.xlsx-Sheet1-Unnamed_1
Caption: Supplemental Table S2
Genes (224): ACIN1 ACTL6A ADAR AGO2 AKAP8 ARGLU1 ARID1A ASCC1 ASCC3 BAZ1B BCL2L2 BUB3 BYSL CCAR1 CCNT1 CDC5L CDK13 CDK9 CHERP CLASRP CPSF1 CPSF3 CSTF1 DDB1 DDX1 DDX17 DDX20 DDX21 DDX23 DDX3X DDX46 DDX5 DHX15 DHX36 DHX9 DNAJA1 DPF2 EFTUD2 ELAVL1 ENO1 EWSR1 EXOSC8 FAM120A FIP1L1 FUBP3 FUS GEMIN4 GEMIN5 GTF2F2 GTF2I H1-4 H1-5 H2AJ HEXIM1 HNRNPA0 HNRNPA1 HNRNPA2B1 HNRNPA3 HNRNPAB HNRNPC HNRNPD HNRNPDL HNRNPF HNRNPH1 HNRNPH2 HNRNPH3 HNRNPK HNRNPL HNRNPM HNRNPR HNRNPU HNRNPUL1 HNRNPUL2 HSP90AB1 HSPA1A HSPA5 HSPA8 HSPB1 HTATSF1 IGF2BP3 ILF2 ILF3 KHDRBS1 KHDRBS3 KPNA1 KPNA2 LARP1 LARP7 LMO7 LUC7L3 MATR3 MEPCE MOV10 MTREX MVP NCBP2 NELFE NONO NOP58 PABPC1 PABPC4 PCBP1 PCBP2 PDCD4 PDCD6 PHF5A PKM PLRG1 PNN POP1 PPIA PRDX1 PRKDC PRPF19 PRPF3 PRPF39 PRPF4 PRPF40A PUF60 PURA RALY RBBP4 RBM17 RBM25 RBM39 RBM4 RBMX RBPMS RNMT RNPS1 RO60 RPA1 RPA2 RRP9 RTCB RUVBL1 RUVBL2 SAFB SAFB2 SAP18 SART3 SCAF8 SERBP1 SF3A1 SF3A2 SF3A3 SF3B1 SF3B2 SF3B3 SFPQ SMARCA2 SMARCA4 SMARCB1 SMARCC1 SMARCC2 SMARCD1 SMARCD2 SMARCE1 SMN1 SMU1 SNRNP200 SNRNP40 SNRNP70 SNRPA SNRPA1 SNRPB SNRPB2 SNRPC SNRPD1 SNRPD2 SNRPD3 SNRPE SNRPF SNX9 SRPK1 SRPK2 SRRT SRSF1 SRSF10 SRSF11 SRSF2 SRSF3 SRSF4 SRSF5 SRSF6 SRSF7 SRSF9 SSB STRAP SUPT5H SUPT6H SYNCRIP TAF15 TARDBP TFG THRAP3 TIA1 TIAL1 TLE3 TNRC6B TOE1 TRA2B TRIM21 TRIM28 TRIP4 TSLIG3A TSR1 TXN U2AF2 U2SURP UBAP2 WDR6 WDR77 XRCC6 XRN2 YBX1 YTHDF2 YWHAQ ZC3H18 ZC3HAV1 ZCCHC8 ZFR ZNF326 ZRANB2
